Gene lists read by software from the paper's tables and supplementary files (Rummagene). Names were converted to human gene symbols, whatever the organism studied; row order is not kept.

Genes (6): GPC6, GPC4, GPC1, GPC5, GPC3, GPC2
Column: 12876_2020_Article_1560.nxml--Gene
Caption: To further understand the prognostic value of GPC2, GPC3, and GPC5, we acquired the GSE62**4**  Prognostic value of Glypican family genes in Gene Expression Omnibus databaseGPC1LowHighGPC2GPC3GPC4GPC5GPC6

Genes (17): GATA6, ZFPM1, LPCAT4, KCNH8, SLC9A1, CYSTM1, VILL, KPNA7, ANXA10, MACIR, MID2, MROH2A, GFI1B, PLA2G10, TRNP1, GPR149, GPC5
Column: 12876_2020_1560_MOESM9_ESM.xlsx-Sheet1-Unnamed_1
Caption: for GPC5 and its co-expressed genes was shown in Fig. 12a and Additional file **9**  Additional file 9: Table 9. Genome-wide co-expression genes of Glypican5 in pancreatic ductal adenocarcinoma in The Cancer Genome Atlas database

Genes (507): PRICKLE3, PREX1, NEGR1, ARHGAP31, CCDC80, JAK1, RBMS3, CSF1, RTN1, FCER1A, ZEB1, CYP1B1, CTSO, SLC8A3, KCTD12, NAP1L3, SRPX, AGTR2, LRRC8C, ZNF540, RUNX1T1, MEOX1, ESR1, FOXO3, GPR162, POC1A, MAGEE2, FMO1, RHOJ, RTL5, SETBP1, ADCY3, NFATC2, RFTN2, ATP8B2, CD34, C1S, EPB41L3, SYNE3, TCF21, PRKCH, NSG2, MROH2B, SGCE, KRT222, NCALD, CYBRD1, PHF24, MGARP, ADH1B, ZNF667, OLFML3, ZDHHC15, GPRASP2, ADGRD1, EFEMP1, TMEM170B, PLXDC2, CRISPLD2, CPQ, KCNN3, GHR, CSF1R, CNOT6L, RUNDC3B, VIT, GIMAP6, GRM7, PKD2, LRFN5, SELENOP, GET4, TACC1, CCDC120, ERVFRD-1, IGFBP4, BCHE, FOLR2, PTGFR, F2R, CLEC9A, FBLN1, MAP1LC3C, SCN7A, WNT2B, MAPK10, CELF2, RAMP3, IL33, PECAM1, SMAD4, DNM3, CLEC14A, SMOC2, ZNF135, ZNF704, MAS1L, CORO2B, RNF146, ORC6, SPARCL1, ACSM5, BLOC1S6, GPR34, WNK3, ADAMTSL2, MMP19, ABCA6, BHLHE22, SCN3A, NRROS, PLPPR4, TSHZ1, ASF1B, NLGN3, ABCA10, CD36, CREBL2, TMC2, ADCYAP1R1, ASTN1, CDO1, CPT1C, A2M, SCARA5, KLF9, ADGRB3, OMD, GNG2, SLCO1C1, CNRIP1, DIPK2B, CD302, EPAS1, DAB2, NANOS1, COL14A1, WASF3, LRRN3, CRTAP, STOM, ARHGEF15, TCEAL5, ACVRL1, PIK3R1, SLC16A14, OTUD7A, DPT, INMT, NAV3, ARL15, ZWINT, GPX3, THBS4, ANK2, CHRDL1, TDRD10, RASSF2, ACACB, FXYD1, TCF23, RBP7, SLIT3, CLASP2, DMGDH, TSHZ2, TSPYL1, SLC9A9, CD209, JPH4, PAFAH1B1, PTX3, TMX4, TMEM100, THSD7A, TNNT3, C16orf89, FZD4, SPART, RNF130, ABCC9, PAPLN, SNRK, ZCWPW2, PALMD, AGTR1, LSAMP, CHL1, ERG, SEMA3G, FANCA, CNKSR2, LDB2, PLK1, MFAP4, KCNT2, MOCS1, GPRIN3, SLITRK5, EPS15, LYVE1, NUF2, CAB39L, CLSTN2, EDNRB, RAB3C, PDGFRA, KCND3, CD200, APOD, MS4A6A, TMT1A, TTC28, MYOZ3, AR, GIMAP7, SERPINF1, ID4, SPRY1, PRKD3, LRRC2, SLCO2A1, PDE1A, ANGPT1, NAALAD2, ST6GALNAC6, FAT4, ANO2, NOVA1, CTSF, ARHGEF6, DNAJC18, CLEC1A, SPON1, TNRC6C, S1PR2, TAF4, BOC, RECK, ATP6V1G2, HLF, RORB, TNXB, DCN, SAMD3, STAB1, GUCY1A1, FGF9, CCM2L, SLC17A7, GASK1A, TRDN, ANGPTL5, XCR1, MMRN2, FAM110D, MOXD1, FAM13C, C3, CFH, WBP1L, SYNE1, RGS22, SWAP70, HJURP, ACKR1, ADGRL4, KDR, RGS18, GSTM5, HDC, CCDC3, PROS1, ROBO4, CYP2U1, FRZB, DOCK10, ACTN3, SMARCA2, ESPL1, CNR1, LAMA2, TGFBR2, PRG4, CSRNP3, CNTN4, RERG, NGFR, PODN, MS4A4E, ARID5B, ACSS3, LEPR, NFASC, PRKAR2B, C1QTNF7, SLC16A2, ENG, S100A12, TMOD2, GAS7, JAM2, UHRF1, GNG11, GLP2R, C1QTNF2, GTF2IRD1, F13A1, CD93, SVEP1, KPNA5, TAL1, SNED1, SLFN11, KCTD20, SLIT2, STAT5B, GPC3, IL1R1, SASH1, COL21A1, GGTA1, HEYL, LHX6, OGN, RAI2, ASPA, FHL5, BCL6B, MAN1A1, ZFTA, EBF2, CALCRL, SARAF, CDH5, TMEM119, PDE2A, SH2B3, ZCCHC24, ZNF582, CHODL, IGFBP7, PID1, CXCL12, CD1E, TGFBR3, ZEB2, GFRA1, FXYD6, CCR2, TACR1, SFRP4, CRISPLD1, PCDH17, EID1, FLI1, EPHA3, CYRIA, STX12, LPL, ALDOA, PKMYT1, NIPSNAP3B, PCDH10, NFIA, GALNT16, EPHA5, EPB41L2, NCAM1, SSBP2, SCPEP1, FBXL3, AKT3, GPRASP1, VWF, APOLD1, PTGER3, MAP1B, ZNF106, FAM180B, STEAP4, RGL1, DLC1, CCNF, CX3CR1, EZH2, STARD8, EMCN, IL6ST, ADAMTS3, AMPH, DPYSL2, ADAMTS1, MPDZ, HIPK3, CEP68, LPAR1, MAN1C1, PREX2, PTGDS, DNAJC9, SOCS2, FBLN5, OSTN, ATP8B4, ART4, C7, ST6GALNAC3, ABCA8, TLE4, MGP, BHMT2, FGF10, SHE, KLRB1, SCN4B, CACNA2D1, OLFML1, KIF18B, CRHBP, NHSL2, CCL14, MRTFB, PI16, PLVAP, JAML, ELN, FPR1, HGF, TLL1, LRRC70, VAMP2, SESN3, CRY2, NAP1L2, SPAG5, ADGRA2, UCHL1, PTEN, CAVIN2, MPHOSPH8, SAMHD1, SFRP1, NFIB, PLPP3, ST8SIA4, TNS2, S100A11, PLSCR4, ABCA9, REV3L, TASL, GIMAP4, CD99L2, TIPE3, TSPAN7, RCBTB2, MEF2C, GFPT2, S1PR1, CYYR1, SERINC1, TRIM63, RCAN2, RNF180, CLEC10A, CCN2, PTK6, ADAM33, PEG3, BCL2, SELP, MEOX2, EBF3, TMEM132C, ABI3BP, KLRG1, HELLS, ADAMTSL3, CLEC3B, MAP3K3, OAF, TBC1D9, TCF4, KCNS2, CBLN4, TEK, DLG2, PRCP, PPP3CB, LHFPL6, NAP1L5, FREM1, PLPP1, KIT, NXPE3, EBF1, COLEC11, PCDH9, DOCK11, TUB, MYCT1, FAM107A, C1R, ITSN1, GIMAP8, SOCS3
Column: 12876_2020_1560_MOESM6_ESM.xlsx-Sheet1-Unnamed_1
Caption: The correlation network for GPC3 and its co-expressed genes (Fig. 11a, Additional file **6**)  Additional file 6: Table 6. Genome-wide co-expression genes of Glypican3 in pancreatic ductal adenocarcinoma in The Cancer Genome Atlas database

Paper: PMC7731467
